Source: Rummagene, which extracts columns of genes from supplementary tables. Genes are given as human symbols even where the study used another organism, and not in the table's order.

Genes (141): AARS1, ACAT1, ACO2, ACOT7, ACTC1, ACTG1, ACTN1, AKR1A1, ANK3, ANKFY1, ANKRD17, ANXA3, ANXA6, ARHGAP1, CAPZA1, CCT2, CCT6A, CCT8, CDV3, COL5A3, COL6A1, COMT, COPB2, CPD, CTNNA1, DBNL, DDX41, DEK, DHCR7, DIS3, DNAJA3, DYNC1LI2, EFTUD2, EHD4, EIF5B, EPCAM, EPS8L2, ESYT1, ETFB, FKBP3, FUBP1, GDI2, GRHPR, GRIPAP1, HCFC1, HECTD3, HIBADH, HLA-A, HLA-DRB3, HNRNPM, HNRNPU, HSP90AB1, HSP90B1, HSPD1, IGLL1, IGLL5, INTS3, LASP1, LMNB2, LONP1, MCM4, MICAL2, MMUT, MRPL12, MRPS22, MUC2, MYADM, MYH9, NCOA5, NDUFA2, NDUFA7, NOA1, P4HB, PABPC3, PAF1, PCBD2, PDCD6IP, PDIA3, PDLIM3, PDXDC1, PFKP, PGK1, PGM1, PKM, PKP3, PLEK, PLOD3, PML, PNPLA6, POLR2A, POR, PPFIBP2, PRDX6, PRKCSH, PSMA7, PSMB1, PTBP1, PYCARD, RAB14, RABL6, RCC2, RCN2, RHOT1, RPL35, RPS19, RPS2, RPS27A, RSU1, RTN4, SACK1H, SAE1, SCAMP3, SCFD1, SORD, SPATS2L, SPR, SRPRA, SYMPK, TAGLN2, TBC1D31, TGFB1I1, TGFBI, THBS1, TIMP1, TLN1, TMEM109, TOM1L2, TOP2B, TPD52, TPMT, TPP1, TPPP3, TRIM25, TRIOBP, TRRAP, TYMP, U2AF2, USP5, VDAC1, YBX2, ZNF512
Column: sdata201522-s2.xls-Table_S4-GeneName
Caption: Supplementary Tables

Paper: PMC4477697
